Gene lists read by software from the paper's tables and supplementary files (Rummagene). Names were converted to human gene symbols, whatever the organism studied; row order is not kept.

Genes (7): BST2, IFIT1, IFIT3, IRF7, PSMB8, PSMB9, ZBP1
Column: 41598_2023_Article_45129.nxml--A_Expression_of_Hub_genes_in_GSE109913
Caption: The intersection of these results yielded eight hub genes: IFIT1, IFIT3, IRF7, PSMB8, PSMB9, BST**2**  Hub genesIdIFIT1IFIT3IRF7PSMB8PSMB9BST2OASL2ZBP1

Paper: PMC10584938
